Paper: PMC11930185 (part 2 of 3)
Gene lists read by software from the paper's tables and supplementary files (Rummagene). Names were converted to human gene symbols, whatever the organism studied; row order is not kept.

Column: mmc5.xlsx-S4-Unnamed_3
Genes (2426): CBR3, FAR1, PNPLA4, ENTPD7, MXI1, TBP, PARD3B, PAMR1, MED29, MBLAC1, PLCD1, STAT1, CELF6, SLC2A4, ENOX1, COCH, TTC22, SNAPC5, IL1RN, RHBDF2, RABGAP1, BIN2, RIOK3, ANTXR2, ANXA9, RUBCNL, DMTF1, SLC25A21, TBXAS1, SCUBE2, CPA5, CLDND1, DPF1, ATP7B, TNFRSF8, CD81, SIVA1, ENPP5, APOO, SLC13A3, H1-1, SHBG, PERP, SYT6, NEK11, GJB3, GLYCTK, SLC6A13, AP3M2, ERO1A, PEX11A, GCSH, WDR93, EXO5, KCTD13, GNB3, TSEN15, MAP3K21, KIZ, SNURF, COG4, SHC4, KIF19, PAGR1, DCLRE1A, CARD9, ACADS, DPT, IL34, CXCL6, ABO, NPSR1, TPX2, SAPCD1, SMIM5, SHISA4, SEPHS2, BTG3, LMF2, SPIDR, ANKRD66, ABHD16A, OSBPL1A, GID4, GALNT16, GLP2R, MSL3B, KLC4, SH2D7, PUS10, SAMD14, NAB1, RSPRY1, PFKFB1, MYBPH, SMIM19, UPK2, UBE3D, CASK, RPS4Y2, ACSM5, ARL6IP5, FABP4, NBEAL1, C1RL, KLHL10, CDH4, GCDH, NPY5R, HSD17B13, ADGRV1, ABHD12, F3, GRM6, PET100, COL6A6, PARVA, NAPG, BCAM, LRAT, ZAP70, BAALC, LYPD6, MICAL2, SMIM12, CCDC137, ASH2L, JSRP1, CKAP4, PDYN, RAB6A, CCDC167, CA9, MASP1, PCTP, COQ2, SPATA32, F12, TM4SF4, DMC1, OSBPL5, TMEM183A, DIPK1A, CCDC180, NOL8, SCO1, DNAJC14, ATR, SHANK2, SCRN2, SLC7A10, POC1B, ANKRD49, HTRA4, CEP41, PDILT, SLC26A8, DUSP19, ABRACL, DIPK1C, TBXA2R, TOR1AIP1, HEMK2, OTULIN, CD320, DHCR7, PMVK, BARX2, TCTN3, CFAP210, GATD3, TMEM278, CDH20, VAV2, AKR1E2, PCDHGA8, MACO1, TMEM9B, FAM161A, ATXN1, CLMP, ST6GALNAC2, TK1, TOMM5, TUBA1C, GRHL3, FCSK, PKM, NRP2, RAB30, SPATA7, LRSAM1, IL33, SPRYD3, BIRC2, ENDOG, ATG5, KIF26A, NCAPH, AGBL4, ELOA, FECH, ZCWPW2, STARD6, VWA3A, MED8, ANKRD24, CHAF1B, ACVR2B, PSMG4, ARID3A, FAF1, LHPP, NCKAP5, CREB3, RDH12, NCF1, CDR2, DRC12, SLC28A2, HSPB6, CERS3, SBSPON, MCTP1, ABHD5, PNP, MED1, TRIM17, RRP36, NUDT19, RAB27A, AFF1, ECHDC2, PCYOX1L, DNAI1, AZIN2, NIP7, VWF, MRPS35, TGOLN2, ALDH1L2, GUCY1A2, RPAIN, RBBP9, TMEM97, YDJC, PEX5, NOTUM, DCK, PRODH, METTL9, OSBPL10, ACTL7B, FAM227A, HCRTR1, VILL, HYOU1, MMP19, RCC1L, BCO2, ANAPC1, PROSER2, ENTPD1, SENP8, TRAM1L1, CEP19, PLS1, GTPBP6, LRRC2, KCNH3, CD28, SLC31A1, KIF17, HEXIM2, ATG16L2, SLC1A5, R3HDM4, TECPR2, CLIC3, TRPM8, EXOC3L4, PRPF40A, S100PBP, KIF5C, CAPSL, PDHX, FAM163B, ADGRG3, STX3, FAHD2A, ATP6V1C1, ME3, TP53RK, RND2, TMOD2, EXOC2, LSS, SCN4A, INA, SPMAP2L, UBXN10, NPC2, TXLNB, SEPTIN10, MTIF2, NAGLU, KDM6A, FGD3, GLDN, FBXL13, OTULINL, ZBTB8B, TRAPPC6B, SLC67A1, MARCHF11, PPP1R42, ANO5, PTTG1IP, HCAR2, MGAT4D, PGAM2, GRB14, TYW1, BLVRB, EPDR1, GOLGA7B, ADAMTS2, P2RX4, CCDC120, RARRES1, ENO4, HSD17B11, OSBPL2, IL18BP, TTI1, RFX8, FUCA2, GASK1B, ZDHHC22, CLRN1, UTP23, STK26, THBS1, CLDN12, AIMP1, WDR19, COPS7A, CH25H, ELK1, KBTBD4, TBC1D30, TBC1D9B, RAB3D, NOC3L, CLEC18A, BTG1, TACR3, SPATA2L, DAP3, CA13, SFXN4, ANKRD13A, CPLANE2, SCP2D1, MPPED2, ORAI2, HP1BP3, MED12L, TNFAIP2, ATP8B3, EFCAB12, KRT26, STAT2, SRSF2, MICB, PSPH, STEAP3, GDF9, CLIC2, RSPO2, ARHGAP10, CRB1, PDLIM3, TUBG1, CDKL3, AMY1A, UQCRC2, EPB41L3, FH, CDKN1C, CLDN10, UNG, MERTK, LRATD1, ARF4, EEF2KMT, SLC12A4, CNNM1, TMEM171, PPP4R1, NSUN7, METTL18, ZFYVE27, GCNT4, DIRAS2, ANAPC13, LCN12, ETFRF1, KLHDC2, PTGES3L, EIF2AK2, NR1H3, H2BC5, TMEM38B, NUDT15, IFITM1, RNASE10, ZFHX4, GPANK1, ANKFN1, PHYH, SLC22A5, HSPA13, USP45, VAT1, PGGHG, ATRNL1, PIK3R4, PYGL, BSDC1, ALDH3A1, COL19A1, PLSCR4, METRNL, ATP11C, PTGES, SLC35F1, MARCKSL1, MBD2, FYRD1, BAIAP2L1, SLC9B1, PBX3, CALB2, USP42, NNT, VPS33A, BACH1, BCL2L13, SH3D19, CHEK2, CAVIN4, YBX1, RTN1, LOX, KIF23, RMND5B, NIBAN2, LTBR, KDM1B, PIGH, RPS6KA2, POLI, USP48, NUBP2, CNTLN, IL1RAP, PNPLA1, CHMP6, PDCD11, ENPEP, UTP18, ELOVL4, PSTPIP1, FBXO45, GRAMD2A, TMEM202, MTCL3, GRPEL2, MAPK1IP1L, GSTO1, SPTSSB, VPS52, SLC17A4, PKNOX1, YPEL3, ATP6V1D, MRPS5, NAA35, SLC6A15, MAFG, TMBIM1, TJAP1, FAM171A2, LIAS, ADAT1, TP53I13, ADAMTS18, ABCA9, FBF1, PEX3, RASSF4, CXCL16, NFYC, LRRC42, LRRIQ3, OPRK1, HINFP, TLR4, PPP6C, PDPR, MOBP, IL33R, TPRA1, S100B, THUMPD2, SDR42E1, NEURL2, RHBDL3, HPGDS, MCM9, DEPTOR, IGSF21, VSTM5, TSPAN18, ATP6AP2, MAP6D1, CCN3, FAM151B, GOLGB1, CD302, PUS3, RNF115, DRC5, TSPAN33, SNX10, GFM2, GAA, PRCP, MMP3, CASP8, ATP11A, TCF19, MOCOS, RBM45, TTC38, SCRN3, LRRC49, RAB7B, CAMKMT, DPH6, CEP164, CEP290, USP37, OTUB2, NT5C1A, MINDY3, TANGO6, NFE2L3, SLC25A25, MGMT, ALMS1, SI, AP2M1, DDX49, PTPRO, SLC7A4, ITGA8, TMEM14A, MYL4, REN, TMEM169, TOP3A, VANGL1, CRYBG3, CEP120, ITGB2, ABHD11, TALDO1, BCKDHA, CCDC32, TDG, MTFR1L, CAPNS1, AOX1, POLG2, INPP5B, PWP2, SUCLG2, SLC12A6, IZUMO4, HSH2D, ORMDL2, NMUR1, RPP25, SERINC2, TSPAN3, CHRNA7, AKAP10, VHL, WDR46, ARHGEF37, PDIA3, SOX21, CCDC102A, CAP2, QSOX1, ABHD6, EHHADH, TREM2, SRPX, SLC66A2, MFNG, WDR17, CELA1, CBS, TACO1, GPX1, GNPNAT1, VEGFA, TDRD7, KCNAB3, CCDC13, PCGF5, HMOX1, TFPI, TMEM119, PIK3C3, NDC1, HIPK3, CRLS1, ISCU, DERA, STX17, GPR12, PAQR3, INPP1, PLEKHG2, GPX3, GK5, TTC4, SOS2, RHBDL2, ADCY10, CCDC82, TMEM114, DYNC2LI1, ZSWIM2, CDKN1A, GASK1A, SPATA1, SPTLC3, NT5C3A, FUT4, CLEC3A, P4HA3, FAM204A, SEC61A1, BTBD1, POLM, NCS1, POLR3K, ARMH3, SKAP1, DHFR, SMR3B, BARD1, RITA1, SLC17A5, PMPCB, IFNAR1, MBOAT1, PHYKPL, ITIH3, AGBL2, RBBP4, KIRREL2, TCP11L1, HNRNPD, CEP131, AIG1, CLCA1, PHOSPHO2, GATM, ADCYAP1, CCNDBP1, IGFBP3, DAGLB, OCLN, ALDH1A3, SH3BP1, TRMT5, STK16, RCAN3, SIKE1, PAICS, FAM216B, FUCA1, SAT1, SDC4, TOR3A, CAMK2N1, SLC4A11, ITPRIPL1, ALOXE3, MPHOSPH9, METTL27, SLC25A22, GTF2H4, MCM2, TTL, ZFP36, FBXO10, POMK, HADH, ZNG1A, PRDM9, COG1, EFCAB11, CDKN2C, ATP13A4, LANCL2, TIMM50, TRAPPC3L, EIF2B3, DENND2B, DUSP15, GREB1, STK32B, BTNL3, SH2D5, CRH, WDR49, MMP2, MND1, TTBK2, MICU1, NOTCH3, TBCEL, SERPINF1, FARS2, LIMK1, TMEM44, BTBD9, SMNDC1, UQCRFS1, ZNF296, ZFAND4, DNAAF11, SLC29A1, CLEC4A, BTN1A1, RILPL1, CENPK, SCN7A, MFAP3, GSDME, ATF6, IL17RA, FXYD7, PPM1M, DNALI1, BCKDHB, ADRB3, CHD1L, ECRG4, MCMBP, FZD6, SPR, NELFB, VIP, IKZF2, DHX35, PLIN1, DNAJC30, ALDH1L1, CCNA1, ADI1, CPA2, PIGN, RSPH9, GNAL, DNAI4, PTER, BIRC5, P2RY14, MFGE8, ERO1B, PLIN2, KIF6, GPM6A, CEP95, RAB3B, IRAK4, ESR2, MTHFD2L, TLR3, GPNMB, SLC25A48, MAP3K8, PES1, ACAP3, MANBA, NHEJ1, KXD1, ATG10, KRT77, SCMH1, TLNRD1, LRRC17, SMPDL3B, DEPP1, TRUB1, RALB, TTI2, HS3ST2, REM1, ERAL1, PHYHD1, ADGRG6, DDC, SNCG, RPS18, TRAPPC3, LRRC43, F2R, SYDE1, C1S, DCBLD2, SOX15, LRRC46, SLC11A1, ITGAE, NDUFB9, VEZF1, CISD2, EPYC, KIT, CCNY, PIGV, AIMP2, DHODH, IL17RB, APOL3, TMEM107, CD164L2, TRIP6, LRRC61, TRMU, MAB21L3, ANTKMT, NDOR1, PGAP6, CYB5A, MTX3, SLC25A17, CYP4B1, PXDC1, SART3, CNDP1, SSTR5, DNAI2, ANXA6, ELFN2, RCN1, IL10RB, SIAE, MED22, VPS39, RUNDC3B, TBC1D2B, CACHD1, SMTN, IL1A, NDST3, TMEM234, FMN1, IQCC, PMS1, GMPPA, EID1, TARS3, TCAF2, STAB2, PRR13, PARP9, SLC27A2, THAP7, COMMD7, GNAI2, LARP6, DCUN1D4, SULF1, LYRM1, NEB, SLC38A11, GPR75, PSMB6, ERCC8, ARL6IP4, HMBS, CD99, VRK2, CLDN4, ETNPPL, MOK, URB1, MLC1, EMC3, HPS1, SLC4A8, GAL3ST4, SLCO2A1, SDCBP2, RPS7, CYP27A1, GUCY2D, CMYA5, C1QTNF3, FBLN2, GIGYF1, HAUS4, TMEM231, SCARB1, EFHB, MMRN1, IGF1R, CNNM2, KIF16B, IL17B, DPH5, SYNC, QRICH2, GPR37L1, PLPPR1, INSRR, FN1, ATP2B1, HYLS1, AP4B1, SLC38A2, POLR3E, TSHR, TSPAN17, TRMT10B, METAP1D, SAXO4, PARVG, RASSF5, C1QTNF1, DCBLD1, TEPSIN, ACP7, COX15, GKN2, MCOLN1, MARCHF8, TRIM55, IFITM3, NHERF4, ADPGK, AMN1, NRIP3, FKTN, PRDX1, MXRA8, ICA1L, ELOVL2, CCSAP, PLA2G2D, ARSB, NDUFB11, C1R, MED31, NFE2L2, PPIC, KRI1, XKR7, ABCA12, HSPBAP1, INSR, SLC1A1, MKLN1, FCGR2A, GALNT13, COMMD9, SLC49A3, CCDC15, NAP1L4, TRIM66, DUS1L, GRAMD2B, HSD17B12, DTWD2, NDC80, CD151, RBM46, ZBTB17, FERMT1, SLC29A3, RABGEF1, IDUA, VCF1, ABCC12, MROH8, TTC33, CCDC149, FGFR1OP2, DNTTIP2, AVPR1B, RAD51B, NHLH2, MRPS30, COMMD6, CNKSR1, WDR73, PUS7L, RPS8, DCXR, IKBKE, SELPLG, N4BP2, DNAH17, ABTB3, RALGAPA1, BLOC1S2, SLC44A5, IFT81, SOAT1, TRPV2, FAR2, FHDC1, LMNTD2, METTL21A, TTLL1, HPGD, STMN1, ERICH6, SIPA1L1, MFAP4, CCDC68, MZT2B, KLHDC7A, HELQ, SSPN, PIGB, SYPL1, ARHGEF10, KCNT1, RTN4IP1, HSPB3, GSTA1, GOLM1, ETHE1, TSPAN11, CERS2, EPB41L4B, POMT1, SPG7, MOGAT1, LCMT1, SORBS1, TRIM6, SLC25A38, BRK1, HERC6, TCERG1L, IL12A, RSPH10B, RAPSN, PITPNB, SLC9A9, BFSP1, MAGI1, WNT16, ATG7, TNNI3K, ZMYND10, LTB, MSTN, RFWD3, STK11IP, ERCC5, DOCK7, NOXRED1, RAD51AP2, BMP3, PIGY, HTR3A, APOM, ETFDH, CCDC127, CLEC3B, GSKIP, SEC14L2, BBS4, TAP1, MRPL10, UVSSA, OLFM4, DECR1, LRRK1, RNH1, IFNAR2, FAM220A, PRSS23, PPHLN1, SLC12A3, TMEM120A, SSMEM1, NEIL1, LRRIQ4, CEMIP2, PLA2G2C, CCL19, ARPIN, CAMK1, ZMYND12, OAS3, SCFD1, WASHC1, NDUFB10, ZMYND15, LRP2, PXMP2, LOXHD1, KLHL9, GLB1, TMLHE, RWDD3, BZW2, PPARA, TWNK, DOK3, KAT14, BRICD5, KLHL32, MTFMT, HCFC2, SUSD1, PARP2, GDF5, SLC30A7, PCBD2, CHI3L1, ARL8A, TERB1, PRAF2, TRPV3, LRRC27, ASAP3, ZBTB48, KAZALD1, POLN, BMP5, PDK1, FANCE, EEF1AKMT4, PTGER3, MDH2, MPDU1, CLXN, PHLDA1, MAP3K7CL, URB2, LGMN, HCK, SCG3, EXOSC7, HSPB2, GCA, DALRD3, MCOLN2, TMEM268, TRMT10C, GPR171, RPS25, GRID2IP, CYB5R1, RAB4B, TSLIG3C, RNF215, DCPS, CDPF1, MYRIP, CP, TMPRSS9, SAMSN1, NUB1, CYREN, PLEKHA3, ST14, DPY19L1, RGS19, TMEM45B, GHR, FAM131C, LCK, ADIPOR1, MORN1, TRPM1, D2HGDH, RASSF6, PLSCR1, PLA2G4D, PF4, XPC, GNB5, BTF3L4, NAV2, FOXR1, MISP, ALKBH3, GSTZ1, NLRX1, EGR4, LAMB1, TNFRSF14, HLCS, GLUL, DUSP26, DUS2, RNASET2, NUDT12, LMBR1, EIF2AK4, ST6GAL2, MCUB, CABLES1, PEF1, LARS2, MYCBPAP, THSD7A, ZCCHC14, OMA1, RASAL1, SLC25A52, INSC, ECT2L, ARPC5L, BUD23, SORD, MTMR11, MNS1, MOB3A, SMAD9, HHATL, PLAGL1, NSF, ESRP1, CFAP184, RSRC2, AFAP1L2, SNCAIP, STS, GJC1, ZPBP2, CHRNA3, PSD4, ACTA1, TMEM186, KLF9, TTC5, B3GNT7, RND1, PTPN11, TMEM131L, NINJ2, LRP10, PTPN3, ALPK3, RGS1, TRAFD1, KLHL3, CSGALNACT1, SLC5A5, TRIM34, ANKRD35, PLEKHD1, STRBP, NEDD9, ANKH, FAM221A, HAGHL, GALE, RETSAT, TMEM209, FBLN5, PDE3B, ASB7, LMO1, DNPH1, PLA2G6, CPSF2, ALOX5, MESP2, ZBTB42, CENPM, TUBB2B, HFM1, CFAP300, HEG1, MCM6, EGLN3, FAM78B, ATPAF1, YARS2, DSG3, MIPOL1, C6orf47, CNR1, PCDHGB5, GSTCD, HACE1, TM4SF19, MCM8, TRIM15, PRMT2, SHC1, SYN1, SLC38A10, HMMR, RIMBP2, EFCAB14, GSS, SAMD15, CHST9, COQ9, L3HYPDH, SDF2L1, LRRC69, PAXX, EPC2, TMEM45A, LRRK2, DLL3, TXNDC12, KRT222, E2F2, NRIP1, SYTL2, OPRL1, SERINC5, CASP4, SYPL2, FOLH1, NUP93, CYB5B, HIP1, PLSCR3, UBXN2B, VIPR2, MBOAT2, PLEKHA2, MRPS10, IL10RA, OTOA, DARS1, KRT7, ABCC9, NSUN6, NUDT1, CAT, DBNDD1, TEKT4, TEX22, PLOD2, P3H3, SMURF1, STARD13, ZFYVE9, MR1, JADE2, TRIM5, TGFBI, COX4I2, TOP3B, RAB7A, IQSEC2, CDK7, RGS20, PTGES2, LRRC31, REXO4, PITHD1, RBM11, KIRREL3, IFI30, DDX56, LYPD5, MEOX2, CCNQ, PMAIP1, CYB5R2, FSTL4, KY, OSTC, ANXA3, APLF, RHOBTB3, LDAF1, DELE1, GNG11, FKBP14, MRPL54, ATF1, TPD52L2, SAMD4B, CNPY2, HNRNPAB, MRPL39, TMEM132C, WNT2, ZCCHC9, IL9R, NUP50, APBA2, PPM1A, ACOT9, TMEM168, ADAM19, PDLIM5, GADD45B, PNMA8A, STARD4, PRR29, PEX11G, SLC25A24, IQGAP2, SLC39A11, PPP1R1B, UBASH3A, ATG4C, SLC6A12, DDB2, TMPRSS15, NEURL1, YPEL1, FAM163A, FMO5, NPY2R, RMDN1, HNRNPA3, MED17, DDX24, FCRL2, NLRC4, DRC4, DNAJC22, CHD1, N4BP2L1, SWAP70, NFIA, SNCA, TUBGCP2, TLCD5, RCC1, LIN28B, ADARB1, CALR3, TRMT9B, NQO2, MGST1, TIMP1, COX7A1, IZUMO1R, APH1A, SEMA3F, CYB561A3, SEC22B, CCKBR, CST3, IRF1, SPCS2, PRAMEF8, ABCA6, SPATA25, SHOX2, CXCL9, MYO3A, VIM, TUSC2, TFG, KMT2D, TMIE, LY6G6D, SEPTIN1, PTPRQ, CYP11A1, FARSB, ISOC1, LPIN2, KIF9, FLNB, RPN1, TMTC1, SMYD4, SLAMF8, CHIT1, SIAH1, ABCG1, PNLIPRP2, TRAPPC5, ARG2, TMEM219, CHCHD7, CELSR1, MX2, ADK, TRIM59, GREM2, CRYGA, CELA3B, FBXW2, ADCYAP1R1, EFHD1, RXRB, GLIS1, MEIS2, SQOR, ROBO2, SUCNR1, FAM81B, CTSK, SLC9A4, ATAD3A, RBM24, TASP1, KLHL12, TMEM42, GLRX3, SCNN1A, RTCB, CCL11, GPLD1, CPNE2, ZFP64, IFT27, SLA2, RILPL2, IDO2, MMP17, CAVIN3, GABRG1, SNAI2, NCR3, PIGF, ZNF442, MET, SERPINI1, MS4A2, CD163, CHST15, OGFOD1, TGFBR1, ARRB1, CCSER1, NLRC5, ZBTB8A, BMF, BLNK, EEFSEC, UNC79, CHIA, EHMT1, TMEM63C, OTUD4, DCDC2B, TEX26, CDS1, MRPS25, DNAJC3, SYT10, TNKS2, ENTREP1, CCDC134, SLC7A9, CNGA4, HS6ST2, DHX33, INSYN1, QTGAL, TM7SF3, CFAP251, PIPOX, C5AR2, DDX31, PRKG2, ZKSCAN5, UMODL1, LSM7, STPG2, FAM168A, NBL1, UGT1A6, UTP15, RALGAPA2, FTO, MRPL4, CA3, LDLRAD1, POLK, NARF, ACSM3, AASS, UHRF2, OTUD7B, CD7, MYORG, PLAC8, FMO2, ARSI, NASP, AURKAIP1, VEGFC, TBX19, DMKN, CLYBL, BORA, MCM10, TAPBP, PLPP5, DNAH5, PARK7, GSTT4, PLA2G4F, CFP, TM4SF1, RNF145, FRMD3, DNAJC5B, ARL5C, SCAND1, STK24, PHF23, MYOM2, ADHFE1, ROR1, MDC1, NT5DC1, POPDC1, RUFY2, MS4A6A, S100A3, POU2F2, SLC39A12, TSLIG1, TTC21B, GJA1, RYR3, GPHRB, SKIC2, ERP29, DGKI, IFIT3, MTG2, TMED8, TJP3, B3GALT1, AGBL1, RMI1, PIGK, FZD4, SLC25A51, RPH3AL, CCDC18, GFM1, RBL2, FSIP1, BBS2, GANC, OPA3, ANGEL1, CAPN3, RHPN2, TNK1, ARHGEF12, MEPE, ASB5, ELF3, ING5, PHF7, APMAP, RABGGTB, GSTM4, PDCD2, CCDC3, EEF1E1, XYLT1, VTN, CYP17A1, NUDT17, RIOX2, TAF1D, MEI1, RIN2, PPM1L, RGCC, CENPN, PI4KA, TRAP1, CEPT1, KLHL35, NTMT2, MAPK10, B4GALT6, MSH4, DIRAS1, GBP3, CIMAP1C, CYB561D2, NIT2, PLCH2, ABCA1, INHA, TCTA, GXYLT1, TMUB2, ZNF112, PIGG, RPL26, SLC75A1, C1QTNF12, FASTKD1, RPP38, TKFC, CTXN2, ALX1, BLOC1S6, LIMD1, MAP2K5, FTSJ3, PLBD1, CWF19L1, KMO, GLRB, SFRP2, RAE1, ROBO1, ARMC10, TRAPPC8, PKN2, TLE6, SLC25A44, KCNS3, SULT1A1, TMEM67, KCTD6, RFC3, MOGS, CZIB, RBFA, SLC26A2, SLC35A3, MAP10, PFKFB2, ARL16, SNTB2, AP1AR, CEP162, OXNAD1, BTBD8, PWWP3A, CRNKL1, INO80E, SNX30, MROH7, LRRC75A, ITPKA, GALNT15, EMP2, VPS13C, CYSRT1, TRMT13, SELENOV, SERPIND1, SLC41A3, RNF207, SLC15A1, POLR2C, EIF3C, CFAP298, KCNJ3, ICOS, POP5, BTBD19, LCAT, SGMS2, ANKRD16, AFAP1L1, SLC1A4, HOMER2, PRR15, RARRES2, CCDC42, ALDH9A1, LIG1, AP3B1, NFAM1, TP53I3, CHRNA6, EID2, TTC39B, MTF1, IRAG2, RNF144A, H4C14, THBS2, SLITRK5, EPM2A, RASGRP3, ITPR3, CNRIP1, LBP, ABRA, VSX2, PHB2, ISY1, THADA, GNS, PEX7, VWC2, LRRC3B, AGBL3, CMTM7, ZNF461, ASAP2, SPESP1, MDFIC, FJX1, P2RX1, PRIM1, VWA5B2, TAMM41, SCPEP1, CIB2, RAB14, DUT, TGS1, ADAMTS12, B3GNT6, ROCK1, SLC18B1, ASB2, DRAM2, KRT1, ALS2CL, CHST4, A1BG, GPAT2, DPEP2, TM2D2, ARFGAP3, ZBTB34, PCDHGA7, INPP5D, TNFAIP8, SLC37A4, MYLK, DYNC2H1, TIMM21, ACO1, FNTB, RPS27L, MSRB1, BAK1, FLT3, EFCC1, TK2, RSRP1, RPP14, WDR27, MRPS27, PTCH2, ELK4, MPHOSPH6, XKR5, MAD1L1, DGUOK, SLC25A15, NDUFAF1, LXN, NKAIN4, KLHL38, CCP110, SELENOO, MCM4, TTLL3, IGSF10, ULBP1, MYH7B, MPP4, SYF2, MRE11, CHDH, OSTN, LMO4, ROBO3, VPS35L, PSMA1, MTMR1, SPECC1, NXPE2, MAP3K20, NRDE2, ATP8A1, TRADD, ZSCAN18, CHCHD10, MED20, CYP2U1, POLR3G, SCD5, PLA2G7, SAP30BP, SLC27A3, MMACHC, TEC, HOOK1, SGCA, THEMIS, FBXO5, PTRH1, SERPINB11, EXOC1, APOA5, DOCK9, DCAF12L2, DDX11, LUZP1, GALT, NR1I4, PNPO, FKBPL, CAPN9, POLR3B, TTC8, RNLS, NXPE1, TUBD1, SNAPC2, ACAA2, CEP295, EXT2, CASP12, SP7, SCARB2, CLMN, ADAMTS19, DBNDD2, FCRL1, MALL, MRPS26, FDXACB1, GUCY1B1, ITGA1, CNPPD1, TMOD1, RHOF, SLCO5A1, NAA30, PUM3, ALPK2, FAM3C, KCNMB1, WDR76, NTAQ1, CDC50B, ARHGAP19, PCDHGB6, COMTD1, PLN, FBXO15, LEKR1, KYAT3, FMO3, CAV1, IFT52, PLAAT1, PDGFRA, AMACR, AANAT, ERCC2, MTG1, MOB1A, EDARADD, POC1A, MKRN2, WFDC11, CYP2R1, STAT5A, ABCB9, NPY1R, ODR4, EPB41L4A, BET1L, TCF15, FBXO22, HOXD1, RBMS1, FEM1B, SLC18A1, SNCB, PLA2R1, CFB, TLR2, PLSCR5, SLC2A10, TEX38, RNF212, CRYBG2, ITGA4, SARS2, CCK, PHKB, RNF144B, ATP5PB, PEX10, MAN2B1, TFCP2L1, FBXW10, SIGLEC5, RAB29, MTRF1, MFSD11, TLCD3A, PLK3, CISH, ANKRD54, P3H4, SKIC3, EIF2B5, ADAM32, NFKB1, PELI2, TLR1, LONRF3, TRIB2, SLC3A1, PPFIBP2, TRIM10, GATB, RAET1E, UBTD2, MARCKS, EARS2, MAP2K6, LTBP2, MNMIP1, SLC25A20, ALG8, RALGPS2, PAFAH2, PTH1R, DNASE2B, ALOX5AP, TMEM79, QSOX2, CCDC61, GLIPR1L1, PYROXD2, STAG3, IFNLR1, IL18, KLHL11, OAS2, GLRX5, ZBTB14, SUSD5, OXSM, POT1, GPSM2, TRAPPC6A, FHIP1A, CNPY4, CDCA7L, SPHK1, PGM2L1, ARL6IP1, TOM1L1, ZC2HC1A, CHTF18, NIF3L1, PGAP4, PGAP1, SDF4, ARMH1, SQSTM1, ASCC3, ATIC, PHEX, CLIP3, MRAP2, PNKD, NADSYN1, CYP7B1, HYKK, SULT6B1, BRCA2, TRPC5, TMCC1, KCNIP3, GET1, TMEM127, KLHL22, RNF41, UCP2, FMO1, GNPAT, RALGPS1, NINL, DCTD, PDIA5, TMED4, PLEKHA7, LTC4S, DENND4C, ARHGAP8, MRPL48, CXCR1, ACOX2, CD4, RTKN, ESF1, OTOR, WDR36, PWP1, CPED1, PHTF1, HPSE, LSM11, SMIM18, NMUR2, MCCC2, RAB3GAP1, TMEM62, MMUT, BCL2, IFI44L, MRPL12, MYCL, PM20D2, DPY19L3, PLA2G12A, DNMBP, TMEM212, DNAAF5, SRMS, EFHC1, PTH2R, RRS1, SNRPD3, FOXN2, GAD2, GSTA4, SNRNP35, HMGXB4, TREML1, CFAP100, KISS1R, ADTRP, FAS, VWA5B1, NFRKB, C1QTNF6, TRIM68, GTPBP2, RASGRP4, ARL15, CORO6, GLUD1, NKD2, CRIPT, DAZAP2, SKIC8, SHROOM1, SLC25A43, SLC2A6, CRPPA, ABCG5, GAD1, COBLL1, AREG, LRRC40, GOLGA3, RAB22A, PRKDC, CDC7, ME1, GTF2H3, ARHGDIB, STEAP2, TRAPPC12, PLPP3, ACVR1B, WSCD1, NAA50, NIBAN1, KCNJ8, GGACT, SLAIN1, NDUFAF8, PANX1, SMARCAL1, NQO1, FOXRED1, PEX6, SRPK1, PKHD1L1, NECTIN2, VWA1, PAG1, ASS1, SMAD2, CFAP57, SYCE1, COLQ, IBSP, CBR1, ATOH8, FLVCR2, HRH1, TXNDC16, PIBF1, HACD1, PRKAB1, SLC16A1, CMC4, TRAM1, CPNE7, PRKAR2A, SH2D4B, MRPL52, DPY19L4, ACYP2, MAGIX, COL18A1, ANGPTL2, AGTPBP1, INAFM1, RPL6, TEX15, SLC27A6, STON2, ATP9B, PTGS1, STYXL1, LACC1, DES, MYCN, THY1, IFIT1, SLC16A14, NMT2, MED15, NWD1, SHLD2, SLIT2, GPR63, PPA2, UBE2Q1, SYP, LRRC63, CROT, LAYN, GJA4, POLR3H, GNL2, FAH, TMC1, WDR83, SERPINB9, MBOAT4, CA12, RPUSD4, CCDC77, BCL10, TDRD5, NUDT7, SURF6, SLC8A3, SPINT1, ZC3HAV1L, ABCG2, TRIM43, BAG4, CARF, IGFBP6, STPG1, RBP4, ALG14, DDX42, OTUD6B, SLC35B4, MPV17L2, TOX3, NTM, RPL39L, ZFAT, S100A10, IFT140, DKK3, SLC13A5, METTL4, LMNTD1, SIGIRR, RTEL1, SSBP3, KCTD17, IKBKB, UBOX5, COLGALT2, PNO1, ELAVL3, HEATR5B, CBY2, GLCCI1, PDE5A, EVC, B3GLCT, PYGO1, AFF3, SELENOP, ID4, BNIP1, FRA10AC1, ACBD4, AOC1, POLL, USP30, ANXA4, DYNLT5, CPXM2, NT5M, DBT, OLFML3, ACSL1, ASTN1, SDAD1, OGN, CUBN, ETNK2, AMPD3, CHCHD5, SWI5, P2RY6, BPHL, FUT7, ARHGAP40, ALG1, KBTBD11, SLC26A11, COG8, HDHD5, RASSF1, TMEM106C, PI16, BBOX1, VPS29, TMEM150C, SH3TC2, TOR1B, TUBGCP5, NT5C2, MC4R, TBC1D8, S1PR3, PTPN13, LRFN2, ITGA11, RNF32, SMTNL2, CFTR, RAC1, MCOLN3, FBXO38, CRYAB, ADAM8, SESN2, BLCAP, COMMD1, CMKLR1, ALKBH6, UCMA, MAGI3, POLR1B, CSRP1, TGFB1I1, LRRC56, TPM2, GFPT2, CCDC14, CYFIP2, LBHD2, FAM13B, SLC28A3, TRIR, KDM4A, PPP1R3C, TSPAN12, AARD, RNF114, TBC1D19, GBP6, SMPDL3A, ITGA9, MIER2, GPR183, HDHD2, LYRM2, COX5A, DPM2, SMAGP, HECA, CMC1, C1QTNF2, METTL24, ALDH1B1, QTMAN, ETFBKMT, TMEM116, COL27A1, EFCAB6, PSKH1, TCEA1, MYLIP
